Paper: PMC9399518
Source: Rummagene, which extracts columns of genes from supplementary tables. Genes are given as human symbols even where the study used another organism, and not in the table's order.

Column: DataSheet_1.docx-1-Gene_symbol; DataSheet_1.docx-2-Gene_symbol
Caption: and external validation sets. The patient population and the clinicopathological characteristics are summarized in **Supplementary Table 1**  Click here for additional data file
Genes (67): ADM2, ANGPTL3, AQP9, AR, AZGP1, BIRC5, CCL16, CCL20, CD14, CDK4, CLDN4, CXCL1, CXCL5, CXCL8, DKK1, EPO, FABP4, FGA, FGFR2, FGFR3, GCGR, GREM2, HAMP, HJV, HRG, IKBKE, IL27, KLKB1, KNG1, LEAP2, LECT2, LIF, MASP2, MBL2, MDK, MMP12, MMP9, NCK2, NDRG1, NR1I2, NR1I3, NTS, ORM1, OSGIN1, PGLYRP2, PI3, PLA2G2A, PLXNA1, PTHLH, RBP4, RBP5, ROBO1, S100A11, S100A14, S100A9, S100P, SAA1, SAA2, SPP1, SRC, TFR2, TFRC, TMPRSS6, TMSB10, TNFRSF21, VCAM1, VEGFB

Column: DataSheet_1.docx-4-Gene_symbol
Caption: and external validation sets. The patient population and the clinicopathological characteristics are summarized in **Supplementary Table 1**  Click here for additional data file
Genes (170): ACSM2A, ACSM2B, ACSM5, ADH1B, ADH1C, ADH4, AFM, AFP, AGXT, AKR1B10, ALDOB, ANXA10, AP1M2, APOA1, APOA5, APOC3, AQP9, ASPDH, AZGP1, B3GNT3, BAMBI, BHMT, BICC1, BIRC5, C12orf75, CA9, CAPG, CCL16, CCL20, CCNB1, CD24, CDC20, CDO1, CENPM, CFHR3, CFHR4, CLDN4, CPS1, CRP, CTHRC1, CXCL1, CXCL5, CXCL6, CXCL8, CYP2A6, CYP2A7, CYP2B6, CYP2C8, CYP2C9, CYP3A4, CYP4A11, CYP4A22, CYP4F2, CYP7A1, CYP8B1, DSG2, EGLN3, EPO, EPS8L3, ETNPPL, ETV4, F12, F9, FDCSP, FETUB, FNDC5, FTCD, G6PC1, G6PD, GAL3ST1, GCGR, GLYAT, GLYATL1, GNAZ, GNMT, GPLD1, GSTA1, GYS2, HAO1, HAO2, HJV, HKDC1, HMGA1, HP, HPD, HPR, HPX, HRG, HSD11B1, HSD17B13, HSD17B6, IER3, IGSF23, IL4I1, KIF2C, KNG1, KRT19, KRT23, LCN2, LECT2, LIF, LOXL4, LPCAT1, LYPD1, MASP2, MMP12, MMP7, MMP9, MOGAT2, MSC, MYBL2, NQO1, NR1I3, NXPH4, OTC, PCK1, PHLDA2, PITX1, PKIB, PKM, PLBD1, PLK1, PON1, PTGES, PYCR1, RDH16, RGS1, RGS2, RTP3, S100A11, S100A6, S100A9, S100P, SDS, SEC14L2, SEL1L3, SELENOM, SERPINC1, SFN, SLC10A1, SLC16A3, SLC1A5, SLC22A1, SLC25A47, SLC27A5, SLC2A2, SLC38A1, SLC6A8, SOX4, SOX9, SPHK1, SPINK1, SPINT1, SPP1, SPP2, SULT2A1, TAT, TESC, TNFRSF21, TOP2A, TREM2, TRNP1, TTC36, TTR, UBD, UBE2C, UCHL1, UGT2B10, UPB1, UROC1
